Paper: PMC8666089
Source: Rummagene, which extracts columns of genes from supplementary tables. Genes are given as human symbols even where the study used another organism, and not in the table's order.

Column: v1.xml-Table_2-FormulationCode
Genes (11): ATP5PF F10 F11 F12 F2 F3 F5 F7 F8 F9 MAMLD1
